Paper: PMC7782201
Source: Rummagene, which extracts columns of genes from supplementary tables. Genes are given as human symbols even where the study used another organism, and not in the table's order.

Column: mmc3.xlsx-Alternative_5_splice_sites-Unnamed_1
Caption: events, the list of the 25 top upregulated and downregulated events is reported in **Table S2**  Table S2. List of the 25 top upregulated and downregulated splicing events
Genes (42): ABCD4, ABHD3, ADAMTS13, ATP5PO, C15orf40, CARD8, CCHCR1, CENPK, CFAP410, CHEK2, CORO6, DAP3, DECR2, DFFB, DPH7, EPB41L3, FAM86B1, GIGYF2, HSF2BP, ICAM3, INTS11, KALRN, LYN, MAGED4B, PARP6, RFC5, SHMT2, SLFN11, SMAD5, SORBS3, SPAG8, SPEF2, STARD4, STRADA, TAFAZZIN, TAMM41, TRMT2B, TSLIG1, ULK3, VPS28, ZGPAT, ZNF75D

Column: mmc3.xlsx-Alternative_5_splice_sites-Unnamed_2
Caption: events, the list of the 25 top upregulated and downregulated events is reported in **Table S2**  Table S2. List of the 25 top upregulated and downregulated splicing events
Genes (41): ABCD4, ABHD3, ADAMTS13, ATP5PO, C15orf40, CARD8, CCHCR1, CENPK, CFAP410, CHEK2, CORO6, DAP3, DECR2, DFFB, DPH7, EPB41L3, FAM86B1, GIGYF2, HSF2BP, ICAM3, INTS11, KALRN, LYN, MAGED4B, PARP6, RFC5, SHMT2, SLFN11, SMAD5, SORBS3, SPAG8, SPEF2, STARD4, STRADA, TAMM41, TRMT2B, TSLIG1, ULK3, VPS28, ZGPAT, ZNF75D

Column: mmc3.xlsx-Alternative_3_splice_sites-Unnamed_1
Caption: events, the list of the 25 top upregulated and downregulated events is reported in **Table S2**  Table S2. List of the 25 top upregulated and downregulated splicing events
Genes (43): AFMID, AGTRAP, AP2B1, APBB3, ATG16L2, ATP11A, C2CD5, CENPT, CNOT7, CORO6, DDX11, DHDDS, DRC4, EMSY, FDXR, GABPB2, HYAL3, IKZF4, IL17RE, INO80B, KIF22, KRT8, MOV10, MPV17, MTO1, NAT9, NRF1, OGFOD2, P2RX5, PRKAG1, PROCA1, RANBP3, RBM23, RDH5, RPL22L1, SLC38A6, SLC44A3, SLC52A2, SUPT20H, TAF1A, ULK3, ZNF345, ZNF655

Column: mmc3.xlsx-Alternative_3_splice_sites-Unnamed_2
Caption: events, the list of the 25 top upregulated and downregulated events is reported in **Table S2**  Table S2. List of the 25 top upregulated and downregulated splicing events
Genes (44): AFMID, AGTRAP, AP2B1, APBB3, ATG16L2, ATP11A, C2CD5, CENPT, CNOT7, CORO6, DDX11, DHDDS, DRC4, EMSY, FDXR, GABPB2, HYAL3, IKZF4, IL17RE, INO80B, KIF22, KRT8, MOV10, MPV17, MTO1, NAT9, NRF1, OGFOD2, P2RX5, POLR2J3, PRKAG1, PROCA1, RANBP3, RBM23, RDH5, RPL22L1, SLC38A6, SLC44A3, SLC52A2, SUPT20H, TAF1A, ULK3, ZNF345, ZNF655

Column: mmc3.xlsx-Intron_retention-Unnamed_1; mmc3.xlsx-Intron_retention-Unnamed_2
Caption: events, the list of the 25 top upregulated and downregulated events is reported in **Table S2**  Table S2. List of the 25 top upregulated and downregulated splicing events
Genes (44): ABCA7, AP1G2, ARHGAP4, CCDC150, CCDC157, CCDC183, CLK1, DDX11, DNAH11, DYNC1LI1, EBF4, EIF3G, GBGT1, GDPD3, HTRA2, IFT88, ISYNA1, KLHDC4, MECR, MTO1, MXD3, MYH7B, NEIL1, NMRK1, NOL3, PAPOLG, PLCD4, PMEL, PMM2, RHBDF2, RNF207, RPS7, SPAG4, SPAG8, STARD5, TAF9B, TDG, TNFRSF25, TSNAXIP1, ULK3, VPS33B, WDR73, WRAP53, ZNF154

Column: mmc3.xlsx-Skipped_Exons-Unnamed_1
Caption: events, the list of the 25 top upregulated and downregulated events is reported in **Table S2**  Table S2. List of the 25 top upregulated and downregulated splicing events
Genes (38): ADAMTS16, ANKRD24, ARFGAP2, CIB2, CORO6, DAGLB, DECR1, DUSP18, EZH2, FERRY3, GIGYF2, GRB10, HMGCL, IFI27L1, IGFLR1, IKZF4, INO80E, MAP3K7CL, MEF2D, NCALD, NCOA1, NDUFAF6, NSD2, PHF21A, PHYKPL, PRUNE1, RAD51AP1, RASAL2, RFC5, SIPA1L1, SPG21, SSR1, TJP1, TMEM253, TPST2, TTC23, USP54, ZNF266

Column: mmc3.xlsx-Skipped_Exons-Unnamed_2
Caption: events, the list of the 25 top upregulated and downregulated events is reported in **Table S2**  Table S2. List of the 25 top upregulated and downregulated splicing events
Genes (40): ADAMTS16, ANKRD24, ARFGAP2, CIB2, CORO6, DAGLB, DECR1, DUSP18, EZH2, FERRY3, GIGYF2, GRB10, HMGCL, IFI27L1, IGFLR1, IKZF4, INO80E, MAP3K7CL, MEF2D, MUSTN1, NCALD, NCOA1, NDUFAF6, NSD2, PHF21A, PHYKPL, POLR2J2, PRUNE1, RAD51AP1, RASAL2, RFC5, SIPA1L1, SPG21, SSR1, TJP1, TMEM253, TPST2, TTC23, USP54, ZNF266

Column: mmc3.xlsx-Mutually_Exclusive_Exons-Unnamed_1; mmc3.xlsx-Mutually_Exclusive_Exons-Unnamed_2
Caption: events, the list of the 25 top upregulated and downregulated events is reported in **Table S2**  Table S2. List of the 25 top upregulated and downregulated splicing events
Genes (40): ABCB8, ABCB9, ABI3BP, ADAM15, CCDC15, CCDC24, CEP85, ENTPD5, ERCC1, FAM149A, FLRT2, GHR, IP6K2, ISYNA1, ITGB3BP, LRRC37A3, LRRFIP2, MAP3K13, MFSD8, MXRA8, NAP1L1, NSD2, PARPBP, PGAP2, PIF1, PSME3IP1, RBM23, RGS12, SDHC, SLC35D4, SMIM7, TASP1, TTC23, TTC39B, TXNDC11, ZFTA, ZNF195, ZNF518A, ZNF521, ZNF611
